Paper: PMC8880990
Source: Rummagene, which extracts columns of genes from supplementary tables. Genes are given as human symbols even where the study used another organism, and not in the table's order.

Column: elife-71802-supp1.xlsx-1B-Unnamed_8
Caption: (SD 0.7) for neurology proteins. Full demographic information is available for all cohorts in **Supplementary file 1A**  Demographic information and supplementary datasets.(A) Demographic and array information for the cohorts and samples used in the study. (B) SomaScan panel EpiScore performance in the Stratifying Resilience and Depression Longitudinally (STRADL) test set. (C) Performance of Olink panel EpiScores in holdout, STRADL, and LBC1921 test sets. (D) Annotations for the proteins corresponding to the 109 selected EpiScores. (E) Predictor weights for the 109 EpiScores from Olink and SomaScan panels which passed testing in independent cohorts. (F) CpG feature counts for the 109 selected EpiScores. (G) Frequency of CpG sites selected for EpiScores with EWAS catalog annotations to phenotypic traits. (H) FUMA canonical pathway Gene set enrichment for the genes encoding the 109 proteins EpiScores were trained on. (I) Basic Cox proportional hazards model results in Generation Scotland. (J) Fully adjusted and sensitivity analyses results for Cox proportional hazards models in Generation Scotland. (K) Schoenfeld residual Cox sensitivity analyses. (L) Schoenfeld residual Cox sensitivity analyses split by year of follow-up. (M) SOMAscan-EpiScore diabetes association lookup against three large-scale plasma protein-diabetes studies. (N) White blood cell sensitivity analyses. (O) GrimAge sensitivity analyses. (P) COVID-19 analyses. Q-1B1 Primary and secondary diagnosis codes for each of the 12 morbidities in this study that were used to assign case/control status of participants
Genes (456): A2M, ACE2, ACP1, ACP5, ACVR1B, ACY1, ADAMTS13, ADAMTS4, ADAMTS5, ADIPOQ, AFM, AGER, AGT, AHSG, AKR7A2, ALCAM, AMH, ANG, ANGPT1, ANGPT2, ANGPTL4, ANP32B, ANXA1, APCS, APOB, APP, ARID3A, ASAH2, AURKB, B2M, BCAM, BCAN, BCL2, BCL2A1, BDNF, BGN, BIRC3, BMP1, BMP10, BMP7, BOC, BSG, C1QBP, C5, C6, C9, CA1, CA13, CA2, CA3, CA6, CA7, CA9, CALR, CAMK2B, CAMK2D, CASP3, CAST, CAT, CCDC80, CCL1, CCL14, CCL16, CCL17, CCL18, CCL2, CCL21, CCL22, CCL23, CCL25, CCN2, CD109, CD163, CD209, CD300C, CD48, CD55, CD5L, CDH2, CDH5, CDNF, CDON, CFB, CFD, CFL1, CFP, CHIT1, CHRDL1, CHST15, CLEC11A, CLIC1, CLU, CNDP2, CNTN1, CNTN2, CNTN4, CNTN5, COL18A1, COL23A1, COL8A1, COLEC11, COMMD7, CPNE1, CRISP3, CRK, CRP, CSF2, CSK, CSNK2A1, CST1, CST2, CST3, CST5, CST7, CTSA, CTSS, CTSV, CTSZ, CXCL10, CXCL11, CXCL13, CXCL16, CXCL5, CXCL6, CYCS, DCN, DCTPP1, DDR1, DKK1, DKK3, DKK4, DLL4, DPT, DUSP3, DYNLRB1, EDA, EDAR, EFNA4, EFNA5, EGFR, EIF4G2, ENG, ENPP7, ENTPD5, EPHA1, EPHA10, EPHA2, EPHB6, EPS15L1, ERAP1, ERBB3, ESD, ESM1, ETHE1, F10, F11, F2, F7, F9, FAP, FCER2, FCGR1A, FCGR2B, FCGR3B, FCRL3, FER, FETUB, FGF10, FGF16, FGF23, FGF4, FGF7, FGFR3, FGG, FLRT1, FSTL3, FUT5, GAPDH, GDF2, GDI2, GFRA1, GFRA2, GHR, GNLY, GNS, GOT1, GP1BA, GP6, GPC3, GPI, GRAP2, GRK2, GSN, GSTP1, GZMA, H2AZ1, HAMP, HAVCR2, HGFAC, HJV, HMGB1, HMOX2, HP, HRG, HSD17B10, HSPA1A, HTRA2, IBSP, ICAM1, ICAM3, ICAM5, ICOSLG, IDUA, IFNL1, IGF1, IGF1R, IGFBP1, IGFBP3, IGFBP4, IGFBP7, IL10, IL11, IL12RB1, IL13, IL16, IL17RC, IL18BP, IL18RAP, IL19, IL20, IL22, IL22RA1, IL22RA2, IL23R, IL27RA, IL2RA, IL2RG, IL3, IL33R, INS, INSR, ITIH4, JAM2, KDR, KIF23, KIRREL3, KIT, KLK5, KLK8, KLKB1, KPNA2, KPNB1, KYNU, L1CAM, LAYN, LCK, LDHB, LGALS3, LGALS3BP, LGALS4, LGALS8, LGMN, LILRB2, LRIG3, LRPAP1, LSAMP, LTA4H, LTF, LY9, LYVE1, LYZ, MAP2K2, MAP2K4, MAPK14, MAPK3, MAPK8, MAPKAPK2, MASP1, MB, MBL2, MDH1, MDK, MET, METAP1, MIA, MMEL1, MMP1, MMP12, MMP13, MMP17, MMP2, MMP7, MMP9, MPL, MPO, MRC1, MRC2, MSN, MST1, NAAA, NAGK, NAPA, NBL1, NCAM1, NLGN4X, NME2, NOTCH1, NOTCH3, NPPA, NPPB, NR1D1, NRCAM, NRXN3, NSFL1C, NTF3, NTRK2, NTRK3, NUDCD3, OMD, PA2G4, PAPPA, PDE11A, PDE5A, PDE9A, PDGFRB, PDIA3, PDK1, PEBP1, PGAM1, PGK1, PI3, PIGR, PIM1, PKM, PLA2G2A, PLA2G7, PLAUR, PLG, PLXNC1, POMC, POR, POSTN, PPA1, PPBP, PPIA, PPIF, PPY, PRDX1, PRDX5, PRKACA, PRKCA, PRKCQ, PRL, PRLR, PROC, PROK1, PROS1, PRSS1, PRSS2, PRSS22, PSMD7, PSPN, PTEN, PTHLH, PTK6, PTN, PTPN11, PTPN2, PTPN6, PYY, RAC1, RAN, RARRES2, RET, RETN, RGMB, ROBO2, RPS6KA3, RPS7, RSPO2, RTN4R, S100A9, SCARB2, SCARF1, SCT, SELE, SELL, SEMA3E, SERPINA3, SERPINA4, SERPINA7, SERPINC1, SERPIND1, SERPINF2, SERPING1, SET, SEZ6L2, SFRP1, SHBG, SIGLEC7, SIRT2, SLAMF6, SLAMF7, SLC25A18, SLITRK5, SLPI, SMPDL3A, SNRPF, SNX4, SOD2, SPARC, SPARCL1, SPHK1, SPHK2, SPINT1, SPINT2, SPOCK2, SPON1, STC1, STIP1, SYNCRIP, TACSTD2, TF, TFPI, TGFB1, TGFB2, TGFBR3, THBS2, THBS4, TKT, TMPRSS15, TNC, TNFAIP6, TNFRSF12A, TNFRSF14, TNFRSF17, TNFRSF1A, TNFRSF1B, TNFRSF21, TNFRSF6B, TNFSF18, TNFSF8, TNNI2, TPI1, TPM1, TPSB2, UBE2I, UBE2L3, UFC1, UFM1, ULBP1, UNC5C, VCAM1, WFIKKN1, WFIKKN2, WNT7A

Column: elife-71802-supp1.xlsx-1D-Unnamed_2; elife-71802-supp1.xlsx-1E-Unnamed_1
Genes (101): ACVRL1, ACY1, ADAMTS13, ADIPOQ, AFM, ASAH2, B2M, BCAM, BMP1, C5, C9, CCL11, CCL17, CCL18, CCL21, CCL22, CCL25, CD163, CD209, CD48, CD5L, CD6, CHIT1, CLEC11A, CNTN4, CRP, CRTAM, CSF3, CXCL10, CXCL11, CXCL9, EDA, ENPP7, ESM1, EZR, F7, FAP, FCER2, FCGR3B, FCRL2, FGF21, GHR, GNLY, GP1BA, GZMA, HGF, HGFAC, ICAM5, IDUA, IGFBP1, IGFBP4, IL19, INSR, LGALS3BP, LGALS4, LTF, LY9, LYZ, MIA, MME, MMP1, MMP12, MMP2, MMP9, MPL, MPO, MRC2, MST1, MSTN, NCAM1, NMNAT1, NOTCH1, NTRK3, OMD, OSM, PAPPA, PIGR, PRSS2, RARRES2, RETN, S100A12, S100A9, SELE, SELL, SEMA3E, SERPINA3, SERPIND1, SHBG, SIGLEC1, SLITRK5, SMPD1, SPOCK2, STC1, TGFA, THBS2, TNFRSF17, TNFRSF1B, TPSB2, VCAM1, VEGFA, WFIKKN2

Column: elife-71802-supp1.xlsx-1F-Unnamed_1; elife-71802-supp1.xlsx-1I-Unnamed_1
Genes (93): ACVRL1, ACY1, ADAMTS13, ADIPOQ, AFM, B2M, BCAM, BMP1, C5, C9, CCL11, CCL17, CCL18, CCL21, CCL22, CCL25, CD163, CD209, CD48, CD5L, CD6, CHIT1, CLEC11A, CNTN4, CRP, CRTAM, CXCL10, CXCL11, CXCL9, EDA, ENPP7, ESM1, EZR, F7, FAP, FCER2, FCGR3B, GHR, GNLY, GP1BA, GZMA, HGF, HGFAC, ICAM5, IDUA, IGFBP1, IGFBP4, IL19, INSR, LGALS3BP, LGALS4, LTF, LY9, LYZ, MIA, MMP1, MMP12, MMP2, MMP9, MPL, MPO, MRC2, MST1, NCAM1, NMNAT1, NOTCH1, NTRK3, OMD, OSM, PAPPA, PIGR, PRSS2, RARRES2, RETN, S100A9, SELE, SELL, SEMA3E, SERPINA3, SERPIND1, SHBG, SIGLEC1, SLITRK5, SMPD1, SPOCK2, STC1, THBS2, TNFRSF17, TNFRSF1B, TPSB2, VCAM1, VEGFA, WFIKKN2

Column: elife-71802-supp1.xlsx-1J-Unnamed_1
Genes (68): ACVRL1, ACY1, ADAMTS13, ADIPOQ, AFM, B2M, BMP1, C5, C9, CCL11, CCL17, CCL18, CCL21, CCL22, CCL25, CD163, CD209, CD48, CLEC11A, CNTN4, CRP, CXCL10, CXCL9, EDA, ENPP7, ESM1, EZR, FAP, GHR, GNLY, GZMA, HGF, ICAM5, IGFBP1, IGFBP4, INSR, LGALS3BP, LY9, MIA, MMP1, MMP12, MMP2, MMP9, MPL, MRC2, NCAM1, NOTCH1, NTRK3, OMD, OSM, PIGR, PRSS2, RARRES2, S100A9, SELE, SELL, SEMA3E, SERPINA3, SERPIND1, SHBG, SIGLEC1, SLITRK5, SMPD1, STC1, THBS2, TNFRSF1B, VEGFA, WFIKKN2

Column: elife-71802-supp1.xlsx-1M-Unnamed_1
Genes (29): ACY1, ADIPOQ, AFM, BMP1, C5, C9, CCL21, CCL25, CD163, CNTN4, ENPP7, ESM1, GHR, IGFBP1, INSR, LGALS3BP, MPL, NCAM1, NOTCH1, OMD, PRSS2, SELE, SELL, SERPINA3, SHBG, SLITRK5, STC1, THBS2, WFIKKN2
